Source: Rummagene, which extracts columns of genes from supplementary tables. Genes are given as human symbols even where the study used another organism, and not in the table's order.

Genes (85): PRPSAP2 NONO HAUS1 ZNF502 KMT2D RIMBP2 EBP BGLAP ELAVL1 DNAJC5 PNISR BGN IGF2BP3 DLC1 SOCS2 PRKACB AR SERPING1 HSPA4L HNRNPA1 KDM6B IL17RE THOC6 IGFBP1 TCHH SLC4A2 MATK MVD DMD DNASE1L3 AFAP1L1 HINFP CDC42EP2 DTNBP1 SCN2A PCM1 ZNF91 CAMK2G TMED4 PICALM NOCT ENPP4 GOLGA6L22 GNAI1 STUB1 TACC1 EPS15 PPM1H EIF3M CDHR5 NFIB MAPKAPK2 LILRA3 PIK3R6 CD34 RIPOR2 APLNR DOP1A DGKQ GNAI3 SNX13 MPV17 HCFC2 CPN2 FRRS1 ESYT1 PARP14 RXRA RABAC1 EEF1D SEMA6B CACYBP ARHGAP15 STC1 GFER DUSP2 DARS2 SPTBN5 LITAF CASK TNFRSF21 ZBTB49 BTN2A2 CD28 SEMA5B
Column: 12864_2020_6694_MOESM2_ESM.xlsx-Gill-Unnamed_9
Caption: A total of 115 and 4**2**  Additional file 2. Differentially expressed genes between resistant and susceptible samples. Lists of differentially expressed genes between resistant and susceptible samples in gill and head kidney. Gene ID, position in the Atlantic salmon genome (Chromosome, start and end in base pairs), average expression of the gene, log 2 fold change between resistant and susceptible animals (positive fold changes correspond to higher expression in resistant samples), standard deviation of the fold change, FDR adjusted p-value, gene annotation and gene symbol are shown

Genes (39): CUL4B P3H2 PPP3CC SEMA3D PKN2 RFX7 CD2AP CALHM5 RNF6 EDC4 ARID3B PRDM1 THRAP3 SORBS2 HERPUD1 LPCAT1 TMEM150A EMILIN1 ZFHX3 ARAF TOX2 MPDZ MAGI1 CEMIP DCAF8 LIFR TIPE1 ALDH18A1 NES TACC1 ZMYND11 RPTOR FRY DNAH10 ITGAL FRRS1 SLC66A2 BAZ1B SLC34A2
Column: 12864_2020_6694_MOESM2_ESM.xlsx-Headkidney-Gene_symbol

Paper: PMC7106639
